Paper: PMC12526125
Source: Rummagene, which extracts columns of genes from supplementary tables. Genes are given as human symbols even where the study used another organism, and not in the table's order.

Column: gkaf1019_supplemental_file.pdf-0-Gene
Genes (9): RAD51 RAD51C RTEL1 FBH1 HLTF SMARCAL1 XRCC2 ZRANB3 XRCC3
